Gene lists read by software from the paper's tables and supplementary files (Rummagene). Names were converted to human gene symbols, whatever the organism studied; row order is not kept.

Genes (2339): ABHD2, ABHD3, ABI3, ABRACL, ACAA2, ACADM, ACADVL, ACAP1, ACOT7, ACP5, ACTB, ACTG1, ACTL6A, ACTN4, ACTR2, ACTR3, ACY3, ACYP1, ADA, ADAM28, ADIRF, ADRM1, ADSL, AGR2, AHCY, AHI1, AHSA1, AICDA, AIDA, AIFM1, AIM2, AIMP1, AK2, AKAP13, AKNA, AKR1A1, AKR1B1, AKR7A2, AKT1, AKTIP, ALDH2, ALDOA, ALOX5, ALOX5AP, AMFR, ANAPC11, ANAPC15, ANKRD10, ANKRD13A, ANKRD13D, ANKRD28, ANP32A, ANP32B, ANP32E, ANXA1, ANXA11, ANXA2, ANXA4, ANXA5, ANXA6, ANXA7, AOAH, AP1S1, AP1S2, AP2B1, AP2M1, AP2S1, AP3S1, APBB1IP, APIP, APLP2, APMAP, APOBEC3C, APOBEC3G, APOBEC3H, APOC1, APOD, APOE, APOLD1, APP, ARF3, ARF4, ARF5, ARF6, ARHGAP11A, ARHGAP11B, ARHGDIA, ARHGDIB, ARHGEF1, ARID1A, ARID5A, ARID5B, ARL11, ARL3, ARL4C, ARL5A, ARL6IP1, ARL6IP5, ARL6IP6, ARLN, ARPC1B, ARPC2, ARPC3, ARPC4, ARPC5, ARPC5L, ARPP19, ARRB2, ARRDC1, ASAH1, ASB13, ASF1B, ASPM, ASRGL1, ATAD2, ATAD5, ATF4, ATF6B, ATG101, ATG12, ATG3, ATM, ATOX1, ATP1B1, ATP1B3, ATP2B1, ATP5F1A, ATP5F1B, ATP5F1C, ATP5F1E, ATP5IF1, ATP5MC1, ATP5MC2, ATP5MC3, ATP5ME, ATP5MF, ATP5MG, ATP5MJ, ATP5MK, ATP5PB, ATP5PF, ATP6AP1, ATP6AP2, ATP6V0B, ATP6V0D1, ATP6V0E1, ATP6V0E2, ATP6V1B2, ATP6V1D, ATP6V1E1, ATP6V1F, ATP6V1G1, ATRX, ATXN10, AUP1, AURKA, AURKAIP1, AURKB, AZIN1, B2M, BABAM1, BACC1, BACH2, BAD, BANF1, BANK1, BARD1, BASP1, BATF, BAX, BAZ1A, BAZ1B, BBLN, BCAS4, BCL11A, BCL2, BCL2L1, BCL2L12, BCL6, BCL7A, BEX3, BHLHE40, BID, BIK, BIN2, BIRC3, BIRC5, BLK, BLNK, BLOC1S1, BLOC1S2, BLOC1S4, BLOC1S6, BLVRB, BNIP2, BOD1L1, BOLA3, BORCS8-MEF2B, BPNT1, BPTF, BRCA1, BRD7, BRI3, BRI3BP, BRK1, BRWD1, BSG, BST2, BTF3, BTG1, BTG2, BTG3, BTK, BUB1, BUB3, BUD31, C11orf24, C12orf75, C19orf33, C1D, C1orf122, C1orf162, C1orf52, C1orf56, C5orf15, CACYBP, CALCOCO2, CALHM6, CALM1, CALM2, CALM3, CALR, CANX, CAP1, CAPG, CAPN2, CAPN7, CAPZA1, CAPZA2, CAPZB, CARD16, CARD19, CARHSP1, CASP1, CASP4, CASP8, CAVIN3, CBFB, CBLB, CBX1, CBX3, CBX5, CCDC126, CCDC167, CCDC18, CCDC34, CCDC50, CCDC69, CCDC88A, CCDC90B, CCL2, CCL3, CCL4, CCL5, CCM2, CCN1, CCN2, CCNA2, CCNB1, CCNB2, CCNC, CCND2, CCND3, CCNG2, CCNH, CCNI, CCP110, CCR7, CCT2, CCT3, CCT5, CCT6A, CCT8, CD164, CD180, CD19, CD2, CD22, CD247, CD27, CD28, CD320, CD37, CD38, CD3D, CD3E, CD4, CD40, CD40LG, CD44, CD48, CD5, CD52, CD53, CD55, CD58, CD59, CD6, CD63, CD69, CD7, CD72, CD74, CD79A, CD79B, CD81, CD82, CD83, CD86, CD8A, CD8B, CD9, CD96, CD99, CDC123, CDC20, CDC25B, CDC37, CDC42, CDC42EP3, CDC42SE1, CDCA2, CDCA3, CDCA4, CDCA5, CDCA7, CDCA7L, CDCA8, CDK1, CDK2AP2, CDK4, CDK6, CDKN1A, CDKN1B, CDKN2A, CDKN2C, CDKN3, CDT1, CDV3, CEBPG, CELF2, CENPA, CENPE, CENPF, CENPH, CENPK, CENPM, CENPN, CENPU, CENPW, CEP135, CEP20, CEP55, CEP57, CERS4, CETN3, CFAP20, CFAP251, CFL1, CFLAR, CHCHD1, CHCHD10, CHCHD2, CHCHD5, CHCHD7, CHD4, CHEK1, CHI3L2, CHID1, CHLSN, CHMP2A, CHMP4A, CHMP5, CHPF, CHRAC1, CHST11, CHST12, CHTOP, CIAO2A, CIAO2B, CIB1, CIITA, CISD1, CISD2, CISD3, CISH, CITED2, CKAP2, CKAP2L, CKAP5, CKLF, CKS1B, CKS2, CLDN4, CLEC2B, CLEC2D, CLIC1, CLIC3, CLIC4, CLIP1, CLN6, CLN8, CLPP, CLSPN, CLTA, CLTB, CLTC, CLU, CMC1, CMC2, CMTM3, CMTM7, CMTM8, CNIH1, CNN2, CNP, CNPPD1, CNTRL, COA3, COA8, COIL, COL1A1, COL1A2, COMMD3, COMMD4, COMMD6, COMMD7, COMMD8, COMT, COPE, COPRS, COPS2, COPS3, COPS5, COPS8, COPS9, COPZ1, CORO1A, CORO1B, COTL1, COX16, COX17, COX20, COX5A, COX5B, COX6A1, COX6B1, COX6C, COX7A2, COX7B, COX7C, COX8A, COXFA4, COXFA4L3, CPNE3, CPNE5, CPSF6, CREB3L2, CRELD2, CREM, CRIP1, CRIPT, CSDE1, CSK, CSNK2B, CST3, CST7, CSTB, CSTF2, CTLA4, CTNNAL1, CTRB2, CTRC, CTSA, CTSC, CTSD, CTSH, CTSS, CTSW, CUL9, CUTA, CUX1, CWC15, CXCL13, CXCR3, CXCR4, CXCR6, CXXC5, CYB561A3, CYB5A, CYB5B, CYB5R3, CYBA, CYBB, CYBC1, CYC1, CYCS, CYFIP2, CYREN, CYRIB, CYSTM1, CYTH4, DAAM1, DAP, DAP3, DAPP1, DAZAP1, DBF4, DBI, DBNL, DCAF12, DCAF7, DCK, DCP2, DCPH1, DCPS, DCTN2, DCTN3, DCTPP1, DCXR, DDB2, DDIT4, DDT, DDX39A, DDX46, DDX5, DECR1, DEF8, DEFB1, DEGS1, DEK, DENND1C, DENND2D, DEPDC1B, DERA, DERL1, DERL3, DESI2, DGKA, DGUOK, DHFR, DHRS7, DLGAP5, DMAC1, DNAJA1, DNAJB1, DNAJB11, DNAJB6, DNAJB9, DNAJC1, DNAJC10, DNAJC11, DNAJC15, DNAJC3, DNAJC4, DNAJC7, DNAJC8, DNAJC9, DNM2, DNMT1, DNPH1, DOCK2, DOK2, DONSON, DPP3, DPY30, DRAM2, DRAP1, DRG1, DSCC1, DSN1, DSTN, DTX1, DTYMK, DUSP1, DUSP2, DUSP23, DUSP4, DUT, DYNC1I2, DYNC2I2, DYNLL1, DYNLRB1, DYNLT1, DYNLT2B, E2F1, E2F5, EAF2, EAPP, EBF1, EBP, EBPL, ECH1, ECHS1, ECI2, EDF1, EED, EEF1A1, EEF1B2, EEF1D, EEF1G, EEF2, EFHD2, EHMT1, EID1, EIF1AX, EIF1AY, EIF2AK1, EIF2AK2, EIF2B1, EIF2S2, EIF3A, EIF3E, EIF3F, EIF3G, EIF3H, EIF3I, EIF3J, EIF3K, EIF3L, EIF4A1, EIF4A3, EIF4B, EIF4E, EIF4EBP1, EIF4G2, EIF5A, EIF5B, ELAVL1, ELF1, ELF3, ELOB, ELOC, ELOVL5, ELP6, EMB, EMC10, EMC6, EMC7, EML4, EMP3, ENO1, ENOPH1, ENSA, ENTPD1, ENY2, EOMES, EPS15, EPSTI1, ERGIC3, ERH, ERLEC1, ERP44, ESCO2, ESD, ESYT1, ETFB, EVI2A, EVI2B, EVL, EWSR1, EXOSC3, EXOSC8, EZH2, EZR, FAABTP, FABP5, FADS3, FAF1, FAM110A, FAM111A, FAM177A1, FAM3C, FAM50A, FAM76B, FANCA, FANCI, FANK1, FASLG, FASTK, FBL, FBXO5, FBXW5, FCER1G, FCGR3A, FCMR, FCRL5, FCRL6, FCRLA, FDPS, FDX1, FEN1, FERMT3, FGFBP2, FH, FIBP, FIS1, FKBP11, FKBP1A, FKBP2, FKBP3, FKBP5, FKBP8, FLNA, FMNL1, FNBP4, FOS, FOXP3, FRG1, FTH1, FTL, FUBP1, FXYD2, FXYD3, FXYD5, FYB1, FYN, GABARAP, GABARAPL2, GADD45A, GADD45B, GALM, GAPDH, GAS6, GATA3, GBP1, GBP2, GBP4, GBP5, GCA, GCC2, GCHFR, GCSAM, GDI2, GET3, GGA1, GGA2, GGCT, GGH, GGNBP2, GHITM, GIMAP4, GIMAP5, GIMAP7, GINS2, GLIPR1, GLIPR2, GLO1, GLRX, GLRX3, GLRX5, GLUL, GMDS, GMFG, GMNN, GNAI2, GNAS, GNB1, GNB2, GNG11, GNG2, GNG5, GNG7, GNLY, GNPTAB, GOLPH3, GON7, GOT2, GPANK1, GPATCH8, GPCPD1, GPR171, GPR18, GPR183, GPX1, GPX2, GPX4, GRAMD1A, GRAP2, GRB2, GRHPR, GRK2, GRN, GRSF1, GSN, GSTK1, GSTO1, GSTP1, GSTZ1, GTF2A2, GTF3C6, GTSE1, GUK1, GYG1, GYPC, GZMA, GZMB, GZMH, GZMK, GZMM, H1-10, H1-2, H1-3, H1-4, H1-5, H2AC12, H2AC14, H2AJ, H2AX, H2AZ1, H2AZ2, H2BC12, H2BC21, H3-3A, H3C8, H4C3, HACD1, HADH, HAT1, HAUS1, HAUS8, HAVCR2, HCLS1, HCST, HDAC1, HDDC2, HDGF, HELLS, HERPUD1, HIGD1A, HIGD2A, HIKESHI, HINT1, HINT2, HIRIP3, HJURP, HLA-A, HLA-B, HLA-C, HLA-DMA, HLA-DMB, HLA-DOA, HLA-DOB, HLA-DPA1, HLA-DPB1, HLA-DQA1, HLA-DQA2, HLA-DQB1, HLA-DRA, HLA-DRB1, HLA-E, HMCES, HMGA1, HMGB1, HMGB2, HMGB3, HMGN1, HMGN2, HMGN3, HMMR, HMOX2, HNMT, HNRNPA0, HNRNPA1, HNRNPA1L2, HNRNPA2B1, HNRNPA3, HNRNPAB, HNRNPC, HNRNPD, HNRNPDL, HNRNPF, HNRNPH1, HNRNPH3, HNRNPK, HNRNPL, HNRNPLL, HNRNPM, HNRNPR, HNRNPU, HOPX, HP1BP3, HPCAL1, HPF1, HPRT1, HS2ST1, HSBP1, HSD17B10, HSD17B11, HSH2D, HSP90AA1, HSP90AB1, HSP90B1, HSPA1A, HSPA1B, HSPA4, HSPA5, HSPA9, HSPB1, HSPBP1, HSPD1, HSPE1, HSPH1, HTATIP2, HTRA2, HVCN1, IAH1, ICA1, ICAM2, ICAM3, ICOS, ID1, ID2, ID3, IDH2, IDH3G, IDI1, IER2, IFI16, IFI27, IFI27L1, IFI27L2, IFI35, IFI44, IFI44L, IFI6, IFITM1, IFITM2, IFITM3, IFNGR2, IFT25, IFT57, IGBP1, IGFBP7, IKBIP, IL12RB1, IL16, IL1R2, IL2RA, IL2RB, IL2RG, IL32, IL4R, IL7R, ILF2, ILF3, ILK, IMP4, IMPDH2, INO80C, INS, IPO5, IQGAP1, IQGAP2, IRAG2, IRF1, IRF2BP2, IRF3, IRF7, IRF8, ISCU, ISG15, ISG20, ITGA1, ITGAE, ITGAL, ITGB1, ITGB1BP1, ITGB2, ITGB3BP, ITGB7, ITM2A, ITM2B, ITM2C, ITSN2, IVNS1ABP, JAML, JCHAIN, JMJD1C, JPT1, JTB, JUN, JUNB, JUND, KATNBL1, KCNK12, KDELR2, KGD4, KHDRBS1, KIF11, KIF20B, KIF22, KIF23, KIF2C, KIFC1, KLF13, KLF2, KLF6, KLHL6, KLRB1, KLRC1, KLRC2, KLRD1, KLRG1, KMT5A, KNL1, KNSTRN, KPNA2, KPNB1, KRR1, KRT18, KRT19, KRT7, KRT8, KTN1, LAG3, LAGE3, LAIR2, LAMP1, LAMTOR2, LAMTOR5, LAP3, LAPTM4B, LAPTM5, LASP1, LAT, LAT2, LAYN, LBR, LCK, LCN2, LCP1, LCP2, LDHA, LDHB, LDLRAD4, LDLRAP1, LEF1, LENG8, LEPROTL1, LGALS1, LGALS3, LGALS4, LGALS9, LIG1, LILRB1, LIMD2, LIMS1, LITAF, LLPH, LMAN1, LMNA, LMNB1, LMO2, LMO4, LPIN1, LPP, LPXN, LRP10, LRPAP1, LRR1, LRRC59, LSM10, LSM14A, LSM2, LSM3, LSM4, LSM5, LSM6, LSM7, LSP1, LST1, LTA4H, LTB, LUM, LY6E, LY86, LY96, LYAR, LYL1, LYN, LYPLA1, LYPLAL1, LYRM1, LYST, LYZ, MACROH2A1, MAD2L1, MAD2L2, MAF, MAGED2, MAGEF1, MAGEH1, MAGOH, MAGOHB, MANF, MAP1LC3A, MAP1LC3B, MAP2K1, MAP2K3, MAP4K1, MAP4K4, MAPK1, MAPKAPK2, MAPRE1, MARCKSL1, MAST4, MATK, MBD2, MBD4, MBP, MCL1, MCM2, MCM3, MCM4, MCM5, MCM6, MCM7, MCTS1, MCUB, MDH1, MDH2, MDK, MDM4, ME2, MEA1, MED24, MED28, MED30, MED6, MEF2C, MEI1, MELK, METTL23, METTL8, METTL9, MFAP1, MGAT1, MGME1, MGP, MGST2, MGST3, MICOS10, MICOS13, MIF, MILR1, MIS18A, MIS18BP1, MKI67, MKNK1, MLEC, MLX, MMADHC, MMP24OS, MND1, MOB1A, MORF4L1, MORF4L2, MPC1, MPC2, MPDU1, MPG, MPLKIP, MPST, MRFAP1, MRM2, MRPL10, MRPL13, MRPL15, MRPL16, MRPL18, MRPL22, MRPL23, MRPL27, MRPL28, MRPL32, MRPL33, MRPL37, MRPL47, MRPL48, MRPL51, MRPL52, MRPL54, MRPS10, MRPS11, MRPS14, MRPS15, MRPS16, MRPS18A, MRPS21, MRPS34, MRPS6, MRPS9, MS4A1, MSH2, MSH6, MSLN, MSN, MT-CO2, MT-ND1, MT-ND2, MT-ND3, MT-ND4, MT-ND5, MT1E, MT1F, MT1X, MT2A, MTA3, MTCH2, MTDH, MTF2, MTFP1, MTHFD1, MTHFD2, MTHFS, MTMR14, MTPN, MTX1, MUC1, MUTYH, MVP, MX1, MXD3, MYBL1, MYBL2, MYDGF, MYH9, MYL12A, MYL12B, MYL6, MYL6B, MYO1F, MYO1G, MZB1, MZT1, MZT2A, MZT2B, NAA10, NAA38, NAA50, NABP1, NACA, NAMPT, NANS, NAP1L1, NAP1L4, NASP, NBEAL1, NCAPD2, NCAPD3, NCAPG, NCAPH, NCAPH2, NCF1, NCF4, NCK2, NCOA7, NCOR1, NCR3, NDC80, NDFIP1, NDFIP2, NDUFA1, NDUFA10, NDUFA11, NDUFA12, NDUFA13, NDUFA2, NDUFA3, NDUFA6, NDUFA8, NDUFA9, NDUFAB1, NDUFB1, NDUFB10, NDUFB11, NDUFB2, NDUFB3, NDUFB4, NDUFB5, NDUFB6, NDUFB7, NDUFC1, NDUFC2, NDUFS2, NDUFS4, NDUFS5, NDUFS6, NDUFS7, NDUFS8, NDUFV1, NDUFV2, NEDD8, NEDD9, NEIL1, NEK6, NENF, NET1, NFATC1, NFATC2IP, NFKBIA, NHERF1, NHP2, NIBAN1, NIBAN3, NICOL1, NIN, NINJ2, NKG7, NME1, NME3, NME4, NMRAL1, NMRK1, NOL7, NONO, NOP10, NOP53, NOP56, NOP58, NOPCHAP1, NOSIP, NPC2, NPM1, NPM3, NR3C1, NRBP1, NSD2, NSMCE1, NT5C, NTAN1, NUBP1, NUCB2, NUCKS1, NUCLEOLIN, NUDC, NUDT1, NUDT16L1, NUDT21, NUDT3, NUDT5, NUF2, NUMB, NUP88, NUPR1, NUSAP1, NUTF2, OARD1, OAS1, OASL, OAZ1, OAZ2, ODC1, OGA, OGG1, OIP5, OLFM4, OPTN, ORAI1, ORAI2, ORC6, OSER1, OSGEP, OSTF1, OTUD5, OXCT1, OXLD1, OXNAD1, P2RX5, P2RY8, PA2G4, PABPC1, PAFAH1B1, PAFAH1B3, PAG1, PAIP2, PAPOLA, PAPSS1, PAQR4, PARK7, PARL, PARN, PARP1, PARP14, PASK, PAXX, PBK, PBRM1, PBXIP1, PCBP1, PCBP2, PCID2, PCLAF, PCMT1, PCNA, PCNT, PCSK7, PDCD1, PDCD4, PDCD5, PDCD6, PDE4B, PDGFD, PDHB, PDIA3, PDIA4, PDIA6, PDLIM2, PDLIM7, PDS5B, PDZD11, PERP, PET100, PFDN2, PFDN4, PFDN5, PFDN6, PFKL, PFN1, PGAM1, PGC, PGK1, PGLS, PHACTR2, PHAX, PHB2, PHF19, PHF5A, PHLDA1, PHPT1, PIF1, PIGR, PIGT, PIH1D1, PIK3AP1, PIK3IP1, PIK3R1, PIM1, PIM2, PIM3, PIN1, PIP4K2A, PKHD1L1, PKIG, PKM, PKMYT1, PLAAT3, PLAAT4, PLAC8, PLCG2, PLEK, PLEKHA2, PLEKHF1, PLEKHF2, PLEKHJ1, PLGRKT, PLIN2, PLIN3, PLK1, PLP2, PLPP1, PLPP5, PLRG1, PLSCR1, PLVAP, PMAIP1, PMF1, PMPCB, PMVK, PNKD, PNPLA8, PNRC1, POC1A, POGZ, POLD4, POLE4, POLH, POLR2E, POLR2F, POLR2G, POLR2J, POLR2K, POLR2L, POLR3K, POMP, POP7, POU2AF1, POU2F1, POU2F2, PPA1, PPDPF, PPIA, PPIB, PPIL3, PPM1G, PPM1K, PPP1CA, PPP1CB, PPP1CC, PPP1R12A, PPP1R15A, PPP1R18, PPP1R35, PPP1R7, PPP2CA, PPP2R1A, PPP2R3C, PPP2R5C, PPP4C, PRC1, PRDM1, PRDX1, PRDX2, PRDX3, PRDX4, PRDX5, PRDX6, PRELID1, PRF1, PRKAR1A, PRKCB, PRKCD, PRKD3, PRKDC, PRMT1, PRNP, PRP4K, PRPF6, PRPSAP2, PRR11, PRSS1, PSAP, PSIP1, PSMA1, PSMA3, PSMA4, PSMA5, PSMA7, PSMB1, PSMB10, PSMB2, PSMB3, PSMB4, PSMB6, PSMB7, PSMB8, PSMB9, PSMC2, PSMC3, PSMD11, PSMD13, PSMD14, PSMD4, PSMD7, PSMD8, PSMD9, PSME1, PSME2, PSME3IP1, PSMG2, PSRC1, PSTPIP1, PTBP1, PTDSS1, PTEN, PTGES3, PTK2, PTK2B, PTMA, PTMS, PTP4A2, PTPN18, PTPN22, PTPN4, PTPN6, PTPN7, PTPRC, PTPRCAP, PTRHD1, PTS, PTTG1, PTTG1IP, PUF60, PXK, PXMP2, PYCARD, PYHIN1, QRSL1, R3HDM1, RAB11A, RAB14, RAB1B, RAB27A, RAB2A, RAB33A, RAB5C, RAB5IF, RAB7A, RAB8A, RABAC1, RABGAP1L, RAC1, RAC2, RACGAP1, RAD17, RAD21, RAD23A, RAD51, RAD51AP1, RAD51C, RAD9A, RALGDS, RALY, RAMAC, RAN, RANBP1, RANBP2, RAP1B, RASAL3, RASGRP3, RBBP4, RBBP7, RBL2, RBM14, RBM17, RBM3, RBM6, RBM8A, RBMX, RBPJ, RBX1, RCC1, RCSD1, RDH14, RDX, REEP5, REL, RER1, RFC1, RFC2, RFC3, RFC4, RFTN1, RFX5, RFXANK, RGL4, RGS1, RGS10, RGS13, RGS2, RHBDD2, RHEB, RHEX, RHNO1, RHOA, RHOC, RHOF, RHOG, RHOH, RIC3, RILPL2, RMDN1, RMI2, RNASE6, RNASEH2A, RNASEH2C, RNASET2, RNF114, RNF115, RNF145, RNF167, RNF181, RNF187, RNF19A, RNF213, RNGTT, RNPS1, ROMO1, RORA, RPA1, RPA2, RPA3, RPL10, RPL10A, RPL11, RPL12, RPL13, RPL13A, RPL14, RPL17, RPL18, RPL18A, RPL19, RPL21, RPL22, RPL22L1, RPL23, RPL23A, RPL26, RPL26L1, RPL27, RPL27A, RPL28, RPL3, RPL30, RPL31, RPL32, RPL34, RPL35A, RPL36, RPL36A, RPL37, RPL37A, RPL38, RPL39, RPL39L, RPL4, RPL41, RPL5, RPL6, RPL7, RPL7A, RPL9, RPLP2, RPN1, RPN2, RPP30, RPRD1B, RPS10, RPS11, RPS12, RPS13, RPS14, RPS15A, RPS16, RPS17, RPS18, RPS19, RPS2, RPS20, RPS21, RPS23, RPS24, RPS25, RPS26, RPS27, RPS27A, RPS27L, RPS28, RPS29, RPS3, RPS3A, RPS4X, RPS4Y1, RPS5, RPS6, RPS6KA1, RPS8, RPS9, RPSA, RPSA2, RRAS2, RRBP1, RRM1, RRM2, RSL1D1, RSRC1, RSRC2, RSRP1, RTF2, RTKN2, RTN3, RTN4IP1, RTRAF, RUBCNL, RUNX3, RUVBL1, RUVBL2, RWDD1, S100A10, S100A11, S100A13, S100A4, S100A6, S100A8, S100A9, S100P, S1PR2, SAAL1, SAC3D1, SAE1, SAFB, SAMD3, SAMD9L, SAMM50, SAMSN1, SAP18, SAR1A, SARAF, SASH3, SAT1, SCAND1, SCARB2, SCCPDH, SCIMP, SCML4, SCP2, SCPEP1, SDC1, SDC4, SDCBP, SDF2L1, SDHC, SEC11A, SEC11C, SEC14L1, SEC61B, SEC61G, SEC62, SEL1L, SEL1L3, SELENOH, SELENOM, SELENOS, SELENOT, SELENOW, SELL, SELPLG, SEPHS1, SEPHS2, SERBP1, SERF2, SERP1, SERPINA1, SERPINA9, SERPINB1, SERPINB9, SERPINF1, SET, SF3A2, SF3B4, SF3B5, SF3B6, SFPQ, SFT2D1, SFXN1, SGO1, SGO2, SGPP1, SGSM3, SH2B2, SH2D1A, SH2D2A, SH3BGRL, SH3BGRL3, SH3BP1, SH3GLB1, SH3KBP1, SH3YL1, SHCBP1, SHISA5, SHKBP1, SHLD1, SHMT2, SHOC2, SIAH2, SIRPG, SIRT2, SIT1, SIVA1, SKA2, SKAP2, SKIC8, SLA, SLA2, SLAMF1, SLAMF7, SLBP, SLC16A3, SLC1A5, SLC25A11, SLC25A3, SLC25A39, SLC25A5, SLC25A6, SLC2A3, SLC38A1, SLC3A2, SLC71A1, SLC75A1, SLCO3A1, SLF1, SLIRP, SLPI, SLTM, SMAP1, SMAP2, SMARCA4, SMARCB1, SMARCC1, SMC1A, SMC2, SMC3, SMC4, SMCO4, SMDT1, SMIM12, SMIM14, SMIM20, SMIM22, SMS, SMYD3, SNAP23, SNF8, SNRNP200, SNRNP25, SNRNP27, SNRNP40, SNRNP70, SNRPA, SNRPA1, SNRPB, SNRPB2, SNRPD1, SNRPD3, SNRPE, SNRPF, SNRPG, SNTA1, SNU13, SNW1, SNX2, SNX22, SNX3, SNX5, SNX6, SNX9, SOCS1, SOCS3, SOD1, SP140, SPAG7, SPARC, SPARCL1, SPATS2, SPATS2L, SPC24, SPC25, SPCS1, SPCS2, SPCS3, SPEN, SPI1, SPIB, SPINK1, SPINK2, SPINT2, SPOCK2, SPON2, SPOP, SPP1, SPTBN1, SPTSSA, SQOR, SQSTM1, SRGN, SRP14, SRP19, SRP9, SRPK2, SRRM1, SRRT, SRSF1, SRSF10, SRSF2, SRSF3, SRSF4, SRSF7, SRSF9, SS18L2, SSB, SSBP2, SSNA1, SSR3, SSR4, SSRP1, ST6GAL1, STAG2, STAG3, STAP1, STARD7, STAT1, STAT3, STIP1, STK16, STK17A, STK17B, STMN1, STMP1, STN1, STOM, STRBP, STX16, STX7, STXBP2, SUB1, SUDS3, SUGCT, SUMO1, SUMO2, SUMO3, SUPT16H, SUPT4H1, SURF4, SUSD3, SVBP, SWAP70, SYF2, SYK, SYNC, SYNCRIP, SYNE2, SYNGR2, SYPL1, SYTL2, SYTL3, SYVN1, TACC1, TACC3, TADA3, TAF10, TAF11, TAF12, TAF15, TAF1D, TAF6, TAF9, TAGAP, TAGLN, TAGLN2, TALDO1, TANK, TAP1, TASOR2, TBC1D1, TBC1D10C, TBC1D4, TBCA, TBCB, TCEA1, TCEAL9, TCF19, TCF25, TCF4, TCF7, TCIM, TCL1A, TERF2, TERF2IP, TESC, TEX264, TEX30, TFDP1, TFF1, TFF2, TFF3, TGFB1, THADA, THEMIS, THEMIS2, THOC2, THOC6, THOC7, THRAP3, TIFA, TIGIT, TIMELESS, TIMM10, TIMM13, TIMM8B, TIMP1, TINF2, TIPRL, TK1, TKT, TLK1, TLN1, TLR10, TM4SF1, TM7SF3, TM9SF2, TMA16, TMCO1, TMED10, TMED2, TMED8, TMED9, TMEM106C, TMEM109, TMEM123, TMEM131L, TMEM147, TMEM14A, TMEM14B, TMEM14C, TMEM154, TMEM160, TMEM167A, TMEM183A, TMEM243, TMEM256, TMEM258, TMEM50A, TMEM59, TMEM60, TMEM70, TMIGD2, TMPO, TMSB10, TMSB4X, TMT1A, TMUB1, TMX1, TNFAIP3, TNFAIP8, TNFRSF12A, TNFRSF14, TNFRSF17, TNFRSF18, TNFRSF1A, TNFRSF1B, TNFRSF4, TNFRSF9, TNIP1, TNIP2, TNPO1, TOB1, TOMM5, TOMM7, TOP1, TOP2A, TOP2B, TOPBP1, TOR3A, TOX, TOX2, TPD52, TPGS1, TPGS2, TPI1, TPM2, TPM3, TPM4, TPR, TPRKB, TPST2, TPT1, TPX2, TRA2B, TRABD, TRAF3IP3, TRAF7, TRAM1, TRAPPC1, TRAPPC2L, TRAT1, TRIB1, TRIB2, TRIM26, TRIR, TROAP, TSC22D3, TSC22D4, TSEN54, TSHZ2, TSLIG1, TSPAN13, TSPAN3, TSPO, TTC1, TTC39C, TUBA1A, TUBA1B, TUBA1C, TUBB, TUBB2A, TUBB4B, TUBG1, TWF2, TXN, TXN2, TXNDC11, TXNDC15, TXNDC17, TXNIP, TXNRD1, TYMP, TYMS, TYROBP, U2AF1, UBA52, UBALD2, UBB, UBC, UBE2A, UBE2C, UBE2D2, UBE2D3, UBE2E1, UBE2E2, UBE2F, UBE2G1, UBE2I, UBE2J1, UBE2K, UBE2L3, UBE2L6, UBE2N, UBE2R2, UBE2S, UBE2T, UBE2V2, UBL5, UBR5, UCHL1, UCP2, UFD1, UFM1, UGP2, UPF3B, UQCC2, UQCR10, UQCRC1, UQCRC2, UQCRFS1, UQCRH, UQCRQ, USP1, USP12, USP22, USP34, USP6NL, USP8, UTP6, UTS2, VAMP1, VAMP5, VAMP8, VASP, VBP1, VCAN, VCF1, VCF2, VDAC1, VDAC3, VEGFB, VGLL4, VIM, VKORC1, VMP1, VNN2, VOPP1, VPREB3, VPS26A, VPS29, VPS4B, VRK1, VSIR, WAC, WASF2, WASHC3, WDR1, WDR45B, WDR54, WDR74, WDR76, WDR83OS, WEE1, WFDC2, WIPF1, WSB1, XBP1, XCL1, XCL2, XPO1, XRCC5, XRCC6, XRN2, XTBD1, YAF2, YBX1, YEATS4, YIF1A, YIPF3, YIPF6, YWHAB, YWHAE, YWHAH, YWHAQ, YWHAZ, YY1, ZAP70, ZBTB38, ZCCHC10, ZCCHC7, ZCRB1, ZDHHC12, ZEB2, ZFAND2B, ZFAND5, ZFAND6, ZFP36, ZFP36L1, ZFP36L2, ZNF101, ZNF106, ZNF207, ZNF318, ZNF608, ZNF672, ZNF683, ZNF701, ZNF706, ZNG1A, ZNHIT1, ZNHIT3, ZWINT, ZYX
Column: mmc7.xlsx-Tcell-Supplementary_Table_S7_List_of_T_cell_marker_genes_Related_to_Figure_4

Genes (468): ACP5, ADIRF, ADRM1, AGR2, AKTIP, ALDOA, ANKRD10, ANXA6, ANXA7, AP1S2, AP3S1, APLP2, APOD, APOE, ARF3, ARF6, ARID5B, ARL5A, ARL6IP5, ARPC1B, ARPC4, ARPP19, ARRDC1, ATOX1, ATP1B1, ATP1B3, ATP5F1E, ATP5IF1, ATP5MC1, ATP5ME, ATP5MF, ATP5MJ, ATP5MK, ATP5PF, ATP6V0E1, ATP6V1F, AUP1, B2M, BABAM1, BACC1, BATF, BBLN, BCL2L1, BEX3, BIRC3, BLOC1S1, BRK1, BSG, BST2, BTG3, BUD31, CACYBP, CALM3, CALR, CAPN2, CAPZA2, CARD16, CASP1, CAVIN3, CCDC167, CCND2, CD27, CD28, CD4, CD58, CD59, CD7, CD74, CD82, CDC37, CFLAR, CHMP2A, CHMP4A, CHST11, CLEC2D, CLIC1, CLIP1, CLPP, CLTB, CNIH1, COMMD3, COMT, COPE, CORO1B, COX17, COX5A, COX5B, COX6A1, COX7A2, COX8A, COXFA4, CREM, CRIP1, CRIPT, CST3, CSTB, CTLA4, CTSC, CUL9, CUTA, CWC15, CYB5A, CYCS, CYFIP2, DECR1, DNAJB11, DNM2, DNPH1, DOK2, DUSP2, DUSP4, DYNC1I2, DYNLL1, DYNLRB1, DYNLT1, EDF1, EED, EFHD2, EIF4E, EIF4G2, EIF5B, ELAVL1, ELF3, ELOB, EMC10, EMC6, ENO1, ENSA, ENTPD1, ERH, EZR, FAM110A, FAM177A1, FANK1, FASTK, FIS1, FKBP1A, FMNL1, FOS, FOXP3, FXYD3, GABARAP, GADD45A, GALM, GAPDH, GATA3, GBP2, GBP5, GCHFR, GLRX, GNB2, GNG2, GNG5, GPX1, GPX4, GRSF1, GSTO1, GTF3C6, GUK1, H2AJ, H2BC12, HACD1, HLA-A, HLA-B, HLA-C, HLA-DPA1, HLA-DQA1, HLA-DQB1, HLA-DRB1, HNRNPLL, HSBP1, HSP90AB1, HSPA1A, HSPB1, HTATIP2, ICA1, ICOS, ID1, IFI27, IFI27L2, IFI6, IGFBP7, IL12RB1, IL1R2, IL2RA, IL2RB, IL2RG, IL32, INS, IQGAP1, ISCU, ISG15, ITGB1, ITM2A, IVNS1ABP, JPT1, JUNB, JUND, KRT18, KRT19, KRT7, LAIR2, LAMTOR2, LAPTM4B, LAYN, LCN2, LDHA, LGALS1, LGALS3, LGALS4, LIMS1, LMAN1, LMNA, LPXN, LRP10, LRPAP1, LSP1, LST1, LUM, LY6E, LYST, LYZ, MAGEH1, MAP1LC3A, MAP1LC3B, MAP2K3, MAST4, MCL1, MDK, MGP, MGST2, MIF, MMP24OS, MORF4L1, MRPL18, MRPL23, MRPL33, MRPL52, MRPS10, MRPS14, MRPS34, MRPS6, MSN, MT2A, MTHFD2, MUC1, MYL6, MYO1G, NAA10, NABP1, NCK2, NDFIP1, NDFIP2, NDUFA1, NDUFA13, NDUFA2, NDUFB1, NDUFB11, NDUFB4, NDUFC1, NDUFC2, NDUFS2, NDUFS5, NDUFS6, NFKBIA, NIBAN1, NICOL1, NME1, NME3, NOP58, NR3C1, NUTF2, OAS1, OGA, OLFM4, OPTN, OTUD5, OXLD1, PAIP2, PAPOLA, PARK7, PBXIP1, PDCD5, PDHB, PDIA6, PFN1, PGAM1, PGK1, PHLDA1, PHPT1, PIGR, PIM2, PIM3, PKM, PMAIP1, PMVK, POLR2F, POLR2J, POLR2L, POMP, PPA1, PPDPF, PPM1G, PPP1CB, PPP2CA, PRDM1, PRDX1, PRDX2, PRDX5, PRKAR1A, PRNP, PRPF6, PSAP, PSMA1, PSMA7, PSMB1, PSMB2, PSMB3, PSMB8, PSMB9, PSMD14, PTGES3, PTPN7, PTTG1, PTTG1IP, RAB2A, RAB33A, RABAC1, RAC1, RANBP1, RBPJ, RBX1, REL, RER1, RGS1, RHBDD2, RHOA, RHOC, RILPL2, RNF115, RNF145, RNF213, RORA, RPS26, RPS27L, RSRC2, RTKN2, S100A11, S100A4, S100A6, SAMSN1, SAT1, SCAND1, SCP2, SDC4, SEC11C, SEC61G, SELENOW, SERF2, SERPINB9, SF3B5, SFT2D1, SH2D2A, SH3BGRL, SH3GLB1, SH3KBP1, SIRPG, SLAMF1, SLC25A11, SLC25A3, SLC38A1, SMS, SNAP23, SNRPB2, SNRPG, SNX9, SOD1, SPARC, SPATS2L, SPCS1, SPINK1, SPOCK2, SPTBN1, SQOR, SQSTM1, SRGN, SRP14, SRSF3, STAT1, STAT3, STK16, STK17B, STX16, STXBP2, SUB1, SUMO2, SYNGR2, TAGLN, TAGLN2, TALDO1, TANK, TAP1, TBC1D4, TFF1, TFF3, THADA, TIGIT, TIMM13, TIMP1, TLK1, TM4SF1, TMA16, TMED9, TMEM14C, TMEM154, TMEM160, TMEM258, TMEM50A, TMEM59, TMEM60, TMSB10, TMX1, TNFAIP3, TNFRSF18, TNFRSF1B, TNFRSF4, TNFRSF9, TNIP1, TNIP2, TOX, TPI1, TRAPPC1, TRIR, TSPO, TTC39C, TXN, TXNDC17, TYMP, UBC, UBE2D3, UBE2K, UBE2N, UCP2, UGP2, UQCC2, UQCRC1, UQCRQ, UTS2, VAMP8, VDAC1, VIM, VKORC1, VMP1, VOPP1, WDR45B, WDR83OS, WFDC2, WSB1, YAF2, YIPF6, YWHAE, YWHAH, YY1, ZBTB38, ZFAND5, ZFP36L1, ZNF207, ZNHIT1
Column: mmc7.xlsx-cluster7-Supplementary_Table_S7_List_of_cluster7_marker_genes_Related_to_Figure_4

Paper: PMC8047497 (part 2 of 3)
